Paper: PMC4519987
Gene lists read by software from the paper's tables and supplementary files (Rummagene). Names were converted to human gene symbols, whatever the organism studied; row order is not kept.

Column: ncomms8739-s1.pdf-0-Target
Caption: Supplementary InformationSupplementary Figures 1-6, Supplementary Tables 1-7, Supplementary Methods, and Supplementary References
Genes (9): DLL4, EFNB2, EPHB4, GAPDH, LEF1, NOTCH1, RUNX1, SOX17, SOX7
